Paper: PMC6868896
Source: Rummagene, which extracts columns of genes from supplementary tables. Genes are given as human symbols even where the study used another organism, and not in the table's order.

Column: ao9b02782.nxml--Solvents
Caption: HAT, RAF in the studied environments were calculated, and the results are presented in **Table 2**  Gibbs Free Energies of Activation (ΔG⧧, kcal/mol), Tunneling Corrections (κ), Rate Constants (keck and kapp, M–1 s–1), and Branching Ratios (Γ, %) of the I3C-Oxidation by HO• Radicals in the Studied SolventsΔG⧧2.0O11N1C5C6C7C8C10C2C3
Genes (8): C12orf57, C2, C3, C4A, C5, C6, C7, C9

Column: ao9b02782.nxml--Water
Genes (6): C12orf57, C2, C3, C5, C6, C7
